Gene lists read by software from the paper's tables and supplementary files (Rummagene). Names were converted to human gene symbols, whatever the organism studied; row order is not kept.

Genes (865): A1CF ABRAXAS1 ABRAXAS2 ACTB ACTL6A ACTL6B ACTR2 ACTR3 ACTR3B ACTR5 ACTR6 ACTR8 ADNP AEBP2 AHCTF1 AICDA AIRE AKAP1 ALKBH1 ALKBH3 ANP32A ANP32B ANP32E APBB1 APEX1 APOBEC1 APOBEC2 APOBEC3A APOBEC3B APOBEC3C APOBEC3D APOBEC3F APOBEC3G APOBEC3H ARID1A ARID1B ARID2 ARID3A ARID3B ARID3C ARID4A ARID4B ARID5A ARID5B ARRB1 ASCL1 ASCL2 ASF1A ASF1B ASH1L ASH2L ASXL1 ASXL2 ASXL3 ATAD2 ATAD2B ATF2 ATF7IP ATM ATN1 ATR ATRX ATXN7 ATXN7L3 AURKA AURKB AURKC BABAM1 BABAM2 BACC1 BAG6 BAHD1 BANF1 BANF2 BANP BAP1 BARD1 BAZ1A BAZ1B BAZ2A BAZ2B BBX BCL10 BCOR BCORL1 BMAL1 BMI1 BOD1 BPTF BRCA1 BRCA2 BRCC3 BRD1 BRD2 BRD3 BRD4 BRD7 BRD8 BRD9 BRDT BRMS1 BRMS1L BRPF1 BRPF3 BRWD1 BRWD3 BTAF1 BUB1 CARM1 CBX1 CBX2 CBX3 CBX4 CBX5 CBX6 CBX7 CBX8 CDC6 CDC73 CDK1 CDK17 CDK2 CDK3 CDK5 CDK7 CDK9 CDY1 CDY2A CDYL CDYL2 CECR2 CENPC CHAF1A CHAF1B CHD1 CHD1L CHD2 CHD3 CHD4 CHD5 CHD6 CHD7 CHD8 CHD9 CHEK1 CHMP1A CHMP1B CHRAC1 CHTOP CHUK CIC CIRSR CIT CLNS1A CLOCK CRB2 CREBBP CSNK2A1 CTBP1 CTBP2 CTCF CTCFL CTR9 CUL1 CUL2 CUL3 CUL4A CUL4B CUL5 CXXC1 DAPK3 DAXX DBF4 DBF4B DDB1 DDB2 DDX21 DDX50 DEK DHX30 DIDO1 DMAP1 DNAJC1 DNAJC2 DND1 DNMT1 DNMT3A DNMT3B DNMT3L DNTT DNTTIP2 DOT1L DPF1 DPF2 DPF3 DPPA3 DPY30 DR1 DTX3L DUSP1 DZIP3 E2F6 EED EHMT1 EHMT2 EID1 EID2 EID2B ELP1 ELP2 ELP3 ELP4 ELP5 ELP6 EMSY ENY2 EP300 EP400 EPC1 EPC2 ERBB4 ERCC6 ERCC6L ERCC6L2 EXOSC1 EXOSC2 EXOSC3 EXOSC4 EXOSC5 EXOSC6 EXOSC7 EXOSC8 EXOSC9 EYA1 EYA2 EYA3 EYA4 EZH1 EZH2 FBL FBRS FBRSL1 FBXL19 FMR1 FOXA1 FOXO1 FOXP1 FOXP2 FOXP3 FOXP4 FTO FXR1 FXR2 GABRG1 GADD45A GADD45B GADD45G GATAD1 GATAD2A GATAD2B GFI1 GFI1B GLYATL1 GLYR1 GSE1 GTF2I GTF3C1 GTF3C4 HASPIN HAT1 HBP1 HCFC1 HCFC2 HDAC1 HDAC10 HDAC11 HDAC2 HDAC3 HDAC4 HDAC5 HDAC6 HDAC7 HDAC8 HDAC9 HDGF HELLS HIF1AN HINFP HIRA HIRIP3 HJURP HLCS HLTF HMG20A HMG20B HMGA1 HMGA2 HMGB1 HMGB2 HMGB3 HMGN1 HMGN2 HMGN3 HMGN4 HMGN5 HNF1A HNRNPA1 HP1BP3 HR HSPA1A HUWE1 IDH1 IDH2 IFIT3 IGFBP7 IKZF1 IKZF3 ING1 ING2 ING3 ING4 ING5 INO80 INO80B INO80C INO80D INO80E JADE1 JADE2 JADE3 JAK2 JARID2 JDP2 JMJD1C JMJD4 JMJD6 JMJD7 JMJD8 JPT1 KANSL1 KANSL2 KANSL3 KAT2A KAT2B KAT5 KAT6A KAT6B KAT7 KAT8 KDM1A KDM1B KDM2A KDM2B KDM3A KDM3B KDM4A KDM4B KDM4C KDM4D KDM4E KDM5A KDM5B KDM5C KDM5D KDM6A KDM6B KDM7A KDM8 KEAP1 KMT2A KMT2B KMT2C KMT2D KMT2E KMT5A KMT5B KMT5C L3MBTL1 L3MBTL2 L3MBTL3 L3MBTL4 LAS1L LBR LEO1 LMNA LMNB1 LMNB2 LRWD1 MAP3K7 MAPKAPK3 MASTL MAX MAZ MBD1 MBD2 MBD3 MBD4 MBD5 MBD6 MBIP MBTD1 MCRS1 MDC1 MDM2 MDM4 MEAF6 MECOM MECP2 MEN1 MGA MGMT MIER1 MIER2 MIER3 MIS18BP1 MLLT1 MLLT10 MLLT3 MLLT6 MOCS1 MORF4L1 MORF4L2 MOV10 MPHOSPH8 MRGBP MSH6 MSL1 MSL2 MSL3 MST1 MTA1 MTA2 MTA3 MTF2 MYBBP1A MYO1C MYSM1 NAA60 NAP1L1 NAP1L2 NAP1L3 NAP1L4 NAP1L5 NASP NAT10 NBN NCOA1 NCOA2 NCOA3 NCOA4 NCOA5 NCOA6 NCOA7 NCOR1 NCOR2 NEK6 NEK9 NFRKB NFYB NFYC NIPBL NOC2L NPAS2 NPM1 NPM2 NSD1 NSD2 NSD3 NSL1 NUCLEOLIN OGA OGT ORC1 ORC2 PADI1 PADI2 PADI3 PADI4 PAF1 PAGR1 PAK2 PARG PARP1 PARP2 PARP3 PARP4 PATZ1 PAXIP1 PBK PBRM1 PCGF1 PCGF2 PCGF3 PCGF5 PCGF6 PCNA PDP1 PDS5A PDS5B PELP1 PES1 PHC1 PHC2 PHC3 PHF1 PHF10 PHF12 PHF13 PHF14 PHF19 PHF2 PHF20 PHF20L1 PHF21A PHF21B PHF23 PHF3 PHF6 PHF7 PHF8 PHIP PIWIL4 PKM PKN1 POGZ POLE3 PPARGC1A PPM1G PPP2CA PPP4C PPP4R2 PPP4R3A PPP4R3B PPP4R3C PRC1 PRDM1 PRDM10 PRDM11 PRDM12 PRDM13 PRDM14 PRDM15 PRDM16 PRDM2 PRDM4 PRDM5 PRDM6 PRDM7 PRDM8 PRDM9 PRKAA1 PRKAA2 PRKAB1 PRKAB2 PRKAG1 PRKAG2 PRKAG3 PRKCA PRKCB PRKCD PRKDC PRMT1 PRMT2 PRMT3 PRMT5 PRMT6 PRMT7 PRMT8 PRMT9 PRPF31 PRR12 PRR14 PSIP1 PWWP2B PYGO1 PYGO2 RAC3 RAD51 RAD54B RAD54L RAD54L2 RAG1 RAG2 RAI1 RARA RB1 RBBP4 RBBP5 RBBP7 RBP1 RBX1 RCC1 RCOR1 RCOR2 RCOR3 REST REV1 RING1 RIOX1 RIOX2 RIT1 RLIM RMI1 RNF168 RNF17 RNF2 RNF20 RNF40 RNF8 RPS6KA3 RPS6KA4 RPS6KA5 RRP8 RSAD1 RSF1 RTF1 RUVBL1 RUVBL2 RYBP SAFB SAP130 SAP18 SAP25 SAP30 SAP30L SATB1 SATB2 SCMH1 SCML1 SCML2 SCML4 SENP1 SENP3 SET SETBP1 SETD1A SETD1B SETD2 SETD3 SETD4 SETD5 SETD6 SETD7 SETD9 SETDB1 SETDB2 SETMAR SF3B1 SF3B3 SFMBT1 SFMBT2 SFPQ SGF29 SHPRH SIN3A SIN3B SIRT1 SIRT2 SIRT3 SIRT4 SIRT5 SIRT6 SIRT7 SKP1 SLF1 SMARCA1 SMARCA2 SMARCA4 SMARCA5 SMARCAD1 SMARCAL1 SMARCB1 SMARCC1 SMARCC2 SMARCD1 SMARCD2 SMARCD3 SMARCE1 SMC1A SMCHD1 SMYD1 SMYD2 SMYD3 SMYD4 SMYD5 SNAI2 SND1 SP1 SP100 SP110 SP140 SPEN SPOP SRCAP SRRM2 SRSF1 SRSF3 SS18L1 SS18L2 SSRP1 STK31 STK4 SUDS3 SUPT16H SUPT3H SUPT6H SUPT7L SUV39H1 SUV39H2 SUZ12 SYNCRIP TADA1 TADA2A TADA2B TADA3 TAF1 TAF10 TAF12 TAF1L TAF2 TAF3 TAF4 TAF5 TAF5L TAF6 TAF6L TAF7 TAF8 TAF9 TAF9B TBL1XR1 TCF4 TDG TDRD1 TDRD12 TDRD3 TDRD5 TDRD7 TDRD9 TDRKH TERF1 TERF2 TET1 TET2 TET3 TEX10 TFDP1 TFF1 TFPT TLE1 TLE2 TLE4 TLK1 TLK2 TNP1 TNP2 TONSL TOP2A TOP2B TOPBP1 TOX TOX2 TOX3 TOX4 TP53 TP53BP1 TRDMT1 TRIM16 TRIM24 TRIM27 TRIM28 TRIM33 TRRAP TSPY1 TSPYL1 TSPYL2 TSPYL4 TSPYL5 TSPYL6 TSSK6 TTF2 TTK TXN2 TYW5 UBE2A UBE2B UBE2D1 UBE2D3 UBE2E1 UBE2H UBE2N UBE2T UBN1 UBR2 UBR5 UBR7 UBTF UCHL5 UHRF1 UHRF2 UIMC1 UNK USP11 USP12 USP15 USP16 USP17L2 USP21 USP22 USP3 USP36 USP44 USP46 USP49 USP7 UTY VDR VEZF1 VPS72 VRK1 WAC WDR5 WDR77 WDR82 WSB2 XRCC1 YAF2 YEATS2 YEATS4 YWHAB YWHAE YWHAZ YY1 ZBTB16 ZBTB24 ZBTB33 ZBTB38 ZBTB4 ZBTB7C ZCWPW1 ZCWPW2 ZFAT ZFP57 ZGPAT ZHX1 ZHX2 ZHX3 ZMYM1 ZMYM2 ZMYM3 ZMYM4 ZMYM5 ZMYM6 ZMYND11 ZMYND8 ZNF217 ZNF516 ZNF532 ZNF541 ZNF592 ZNF687 ZNF711 ZNHIT1 ZRANB3 ZZZ3
Column: 12859_2023_5229_MOESM1_ESM.txt--Unnamed_0
Caption: The mRNA expression and relevant clinical information datasets were downloaded from the TCGA (https://tcga-data.nci.nih.gov/tcga) [2**1**]  Additional file 1. List of 870 chromatin regulators

Genes (11): GLYATL1 HJURP KMT5C NEK6 ORC1 PBK RAD51 RIT1 TAF10 TOP2A TTK
Column: 12859_2023_Article_5229.nxml--Chromatin_regulators
Caption: by several effective statistical methods. The KIRC data were exported from the TCGA, including 54**1**  11CRs and coefficientHJURPTTKTOP2APBKKMT5CORC1GLYATL1NEK6TAF10RIT1RAD51

Genes (853): A1CF ACTB ACTL6A ACTL6B ACTR2 ACTR3 ACTR3B ACTR5 ACTR6 ACTR8 ADNP AEBP2 AHCTF1 AICDA AIRE AKAP1 ALKBH1 ALKBH3 ANP32A ANP32B ANP32E APBB1 APEX1 APOBEC1 APOBEC2 APOBEC3A APOBEC3B APOBEC3C APOBEC3D APOBEC3F APOBEC3G APOBEC3H ARID1A ARID1B ARID2 ARID3A ARID3B ARID3C ARID4A ARID4B ARID5A ARID5B ARRB1 ASCL1 ASCL2 ASF1A ASF1B ASH1L ASH2L ASXL1 ASXL2 ASXL3 ATAD2 ATAD2B ATF2 ATF7IP ATM ATN1 ATR ATRX ATXN7 ATXN7L3 AURKA AURKB AURKC BABAM1 BACC1 BAG6 BAHD1 BANF1 BANF2 BANP BAP1 BARD1 BAZ1A BAZ1B BAZ2A BAZ2B BBX BCL10 BCOR BCORL1 BMAL1 BMI1 BOD1 BPTF BRCA1 BRCA2 BRCC3 BRD1 BRD2 BRD3 BRD4 BRD7 BRD8 BRD9 BRDT BRMS1 BRMS1L BRPF1 BRPF3 BRWD1 BRWD3 BTAF1 BUB1 CARM1 CBX1 CBX2 CBX3 CBX4 CBX5 CBX6 CBX7 CBX8 CDC6 CDC73 CDK1 CDK17 CDK2 CDK3 CDK5 CDK7 CDK9 CDY1 CDY2A CDYL CDYL2 CECR2 CENPC CHAF1A CHAF1B CHD1 CHD1L CHD2 CHD3 CHD4 CHD5 CHD6 CHD7 CHD8 CHD9 CHEK1 CHMP1A CHMP1B CHRAC1 CHTOP CHUK CIC CIRSR CIT CLNS1A CLOCK CRB2 CREBBP CSNK2A1 CTBP1 CTBP2 CTCF CTCFL CTR9 CUL1 CUL2 CUL3 CUL4A CUL4B CUL5 CXXC1 DAPK3 DAXX DBF4 DBF4B DDB1 DDB2 DDX21 DDX50 DEK DHX30 DIDO1 DMAP1 DNAJC1 DNAJC2 DND1 DNMT1 DNMT3A DNMT3B DNMT3L DNTT DNTTIP2 DOT1L DPF1 DPF2 DPF3 DPPA3 DPY30 DR1 DTX3L DUSP1 DZIP3 E2F6 EED EHMT1 EHMT2 EID1 EID2 EID2B ELP2 ELP3 ELP4 ELP5 ELP6 EMSY ENY2 EP300 EP400 EPC1 EPC2 ERBB4 ERCC6 ERCC6L ERCC6L2 EXOSC1 EXOSC2 EXOSC3 EXOSC4 EXOSC5 EXOSC6 EXOSC7 EXOSC8 EXOSC9 EYA1 EYA2 EYA3 EYA4 EZH1 EZH2 FBL FBRS FBRSL1 FBXL19 FMR1 FOXA1 FOXO1 FOXP1 FOXP2 FOXP3 FOXP4 FTO FXR1 FXR2 GABRG1 GADD45A GADD45B GADD45G GATAD1 GATAD2A GATAD2B GFI1 GFI1B GLYATL1 GLYR1 GSE1 GTF2I GTF3C1 GTF3C4 HAT1 HBP1 HCFC1 HCFC2 HDAC1 HDAC10 HDAC11 HDAC2 HDAC3 HDAC4 HDAC5 HDAC6 HDAC7 HDAC8 HDAC9 HDGF HELLS HIF1AN HINFP HIRA HIRIP3 HJURP HLCS HLTF HMG20A HMG20B HMGA1 HMGA2 HMGB1 HMGB2 HMGB3 HMGN1 HMGN2 HMGN3 HMGN4 HMGN5 HNF1A HNRNPA1 HP1BP3 HR HSPA1A HUWE1 IDH1 IDH2 IFIT3 IGFBP7 IKZF1 IKZF3 ING1 ING2 ING3 ING4 ING5 INO80 INO80B INO80C INO80D INO80E JADE1 JADE2 JADE3 JAK2 JARID2 JDP2 JMJD1C JMJD4 JMJD6 JMJD7 JMJD8 KANSL1 KANSL2 KANSL3 KAT2A KAT2B KAT5 KAT6A KAT6B KAT7 KAT8 KDM1A KDM1B KDM2A KDM2B KDM3A KDM3B KDM4A KDM4B KDM4C KDM4D KDM4E KDM5A KDM5B KDM5C KDM5D KDM6A KDM6B KDM7A KDM8 KEAP1 KMT2A KMT2B KMT2C KMT2D KMT2E KMT5A KMT5B KMT5C L3MBTL1 L3MBTL2 L3MBTL3 L3MBTL4 LAS1L LBR LEO1 LMNA LMNB1 LMNB2 LRWD1 MAP3K7 MAPKAPK3 MASTL MAX MAZ MBD1 MBD2 MBD3 MBD4 MBD5 MBD6 MBIP MBTD1 MCRS1 MDC1 MDM2 MDM4 MEAF6 MECOM MECP2 MEN1 MGA MGMT MIER1 MIER2 MIER3 MIS18BP1 MLLT1 MLLT10 MLLT3 MLLT6 MOCS1 MORF4L1 MORF4L2 MOV10 MPHOSPH8 MRGBP MSH6 MSL1 MSL2 MSL3 MST1 MTA1 MTA2 MTA3 MTF2 MYBBP1A MYO1C MYSM1 NAA60 NAP1L1 NAP1L2 NAP1L3 NAP1L4 NAP1L5 NASP NAT10 NBN NCOA1 NCOA2 NCOA3 NCOA4 NCOA5 NCOA6 NCOA7 NCOR1 NCOR2 NEK6 NEK9 NFRKB NFYB NFYC NIPBL NOC2L NPAS2 NPM1 NPM2 NSD1 NSL1 NUCLEOLIN OGT ORC1 ORC2 PADI1 PADI2 PADI3 PADI4 PAF1 PAGR1 PAK2 PARG PARP1 PARP2 PARP3 PARP4 PATZ1 PAXIP1 PBK PBRM1 PCGF1 PCGF2 PCGF3 PCGF5 PCGF6 PCNA PDP1 PDS5A PDS5B PELP1 PES1 PHC1 PHC2 PHC3 PHF1 PHF10 PHF12 PHF13 PHF14 PHF19 PHF2 PHF20 PHF20L1 PHF21A PHF21B PHF23 PHF3 PHF6 PHF7 PHF8 PHIP PIWIL4 PKM PKN1 POGZ POLE3 PPARGC1A PPM1G PPP2CA PPP4C PPP4R2 PPP4R3A PPP4R3B PRC1 PRDM1 PRDM10 PRDM11 PRDM12 PRDM13 PRDM14 PRDM15 PRDM16 PRDM2 PRDM4 PRDM5 PRDM6 PRDM7 PRDM8 PRDM9 PRKAA1 PRKAA2 PRKAB1 PRKAB2 PRKAG1 PRKAG2 PRKAG3 PRKCA PRKCB PRKCD PRKDC PRMT1 PRMT2 PRMT3 PRMT5 PRMT6 PRMT7 PRMT8 PRMT9 PRPF31 PRR12 PRR14 PSIP1 PWWP2B PYGO1 PYGO2 RAC3 RAD51 RAD54B RAD54L RAD54L2 RAG1 RAG2 RAI1 RARA RB1 RBBP4 RBBP5 RBBP7 RBP1 RBX1 RCC1 RCOR1 RCOR2 RCOR3 REST REV1 RING1 RIT1 RLIM RMI1 RNF168 RNF17 RNF2 RNF20 RNF40 RNF8 RPS6KA3 RPS6KA4 RPS6KA5 RRP8 RSAD1 RSF1 RTF1 RUVBL1 RUVBL2 RYBP SAFB SAP130 SAP18 SAP25 SAP30 SAP30L SATB1 SATB2 SCMH1 SCML1 SCML2 SCML4 SENP1 SENP3 SET SETBP1 SETD1A SETD1B SETD2 SETD3 SETD4 SETD5 SETD6 SETD7 SETD9 SETDB1 SETDB2 SETMAR SF3B1 SF3B3 SFMBT1 SFMBT2 SFPQ SGF29 SHPRH SIN3A SIN3B SIRT1 SIRT2 SIRT3 SIRT4 SIRT5 SIRT6 SIRT7 SKP1 SLF1 SMARCA1 SMARCA2 SMARCA4 SMARCA5 SMARCAD1 SMARCAL1 SMARCB1 SMARCC1 SMARCC2 SMARCD1 SMARCD2 SMARCD3 SMARCE1 SMC1A SMCHD1 SMYD1 SMYD2 SMYD3 SMYD4 SMYD5 SNAI2 SND1 SP1 SP100 SP110 SP140 SPEN SPOP SRCAP SRRM2 SRSF1 SRSF3 SS18L1 SS18L2 SSRP1 STK31 STK4 SUDS3 SUPT16H SUPT3H SUPT6H SUPT7L SUV39H1 SUV39H2 SUZ12 SYNCRIP TADA1 TADA2A TADA2B TADA3 TAF1 TAF10 TAF12 TAF1L TAF2 TAF3 TAF4 TAF5 TAF5L TAF6 TAF6L TAF7 TAF8 TAF9 TAF9B TBL1XR1 TCF4 TDG TDRD1 TDRD12 TDRD3 TDRD5 TDRD7 TDRD9 TDRKH TERF1 TERF2 TET1 TET2 TET3 TEX10 TFDP1 TFF1 TFPT TLE1 TLE2 TLE4 TLK1 TLK2 TNP1 TNP2 TONSL TOP2A TOP2B TOPBP1 TOX TOX2 TOX3 TOX4 TP53 TP53BP1 TRDMT1 TRIM16 TRIM24 TRIM27 TRIM28 TRIM33 TRRAP TSPY1 TSPYL1 TSPYL2 TSPYL4 TSPYL5 TSPYL6 TSSK6 TTF2 TTK TXN2 TYW5 UBE2A UBE2B UBE2D1 UBE2D3 UBE2E1 UBE2H UBE2N UBE2T UBN1 UBR2 UBR5 UBR7 UBTF UCHL5 UHRF1 UHRF2 UIMC1 UNK USP11 USP12 USP15 USP16 USP17L2 USP21 USP22 USP3 USP36 USP44 USP46 USP49 USP7 UTY VDR VEZF1 VPS72 VRK1 WAC WDR5 WDR77 WDR82 WSB2 XRCC1 YAF2 YEATS2 YEATS4 YWHAB YWHAE YWHAZ YY1 ZBTB16 ZBTB24 ZBTB33 ZBTB38 ZBTB4 ZBTB7C ZCWPW1 ZCWPW2 ZFAT ZFP57 ZGPAT ZHX1 ZHX2 ZHX3 ZMYM1 ZMYM2 ZMYM3 ZMYM4 ZMYM5 ZMYM6 ZMYND11 ZMYND8 ZNF217 ZNF516 ZNF532 ZNF541 ZNF592 ZNF687 ZNF711 ZNHIT1 ZRANB3 ZZZ3
Column: 12859_2023_5229_MOESM2_ESM.txt--id
Caption: The mRNA expression and relevant clinical information datasets were downloaded from the TCGA (https://tcga-data.nci.nih.gov/tcga) [**2**]  Additional file 2. List of chromatin regulators screened from the TCGA dataset

Paper: PMC10029171
